Paper: PMC6034927
Source: Rummagene, which extracts columns of genes from supplementary tables. Genes are given as human symbols even where the study used another organism, and not in the table's order.

Column: ijmm-42-02-0745.nxml--Gene
Caption: of SYBR Green mixture, 1 μl of 2 μM forward and reverse primer mixture (**Table I**)  Primers used for reverse transcription-quantitative polymerase chain reaction analysisMMP-2MMP-3MMP-9COX-2VEGFGAPDH
Genes (6): MMP9, MMP3, PTGS2, VEGFA, MMP2, GAPDH
